Source: Rummagene, which extracts columns of genes from supplementary tables. Genes are given as human symbols even where the study used another organism, and not in the table's order.

Genes (1455): AARSD1, ABAT, ABCA2, ABCC10, ABHD16A, ABL1, ABL2, ABLIM1, ABR, ACACA, ACBD4, ACBD5, ACIN1, ACOT7, ACP5, ACSF3, ACSL5, ACTA2, ACTR3C, ACVR1, ACVR1B, ADA2, ADAMTS13, ADAR, ADD3, ADK, ADPRHL1, AGAP2, AGL, AGPAT1, AGPAT3, AHCY, AHCYL1, AHCYL2, AIF1, AIFM1, AIMP1, AK3, AK4, AKAP1, AKAP13, AKT1, ALDH3B1, ALDOA, ALG13, ALG3, ALG9, ALOX5AP, AMMECR1L, AMPD2, AMPD3, ANAPC11, ANAPC5, ANK2, ANK3, ANKRD12, ANKRD28, ANKS1B, ANKS3, ANKZF1, ANO6, ANP32E, ANXA6, AOPEP, AP4B1, AP4S1, APC, APLP2, APOM, APPL2, ARAP1, ARF1, ARHGAP25, ARHGAP9, ARHGDIA, ARHGEF1, ARHGEF18, ARHGEF2, ARHGEF26, ARHGEF3, ARHGEF7, ARID4B, ARL4A, ARMCX3, ARPC2, ARPP21, ARRDC2, ARSB, ASAH1, ASB2, ASCC1, ASH2L, ASMTL, ASNS, ASPH, ASTN2, ATAD3A, ATF7, ATN1, ATP1A1, ATP1A3, ATP2C1, ATP5F1A, ATP5MC2, ATP6V0C, ATP6V1H, ATP8B2, ATPAF1, ATRAID, ATXN7, AURKAIP1, AVPR2, B4GALT2, BACH1, BAG5, BAG6, BANK1, BANP, BBC3, BBIP1, BCAP31, BCAR1, BCAT1, BCAT2, BCL6, BCL7B, BCOR, BDNF, BID, BLCAP, BLOC1S2, BMF, BRCA1, BRD2, BRD9, BRF1, BSG, BTBD3, BTBD9, BTN3A2, BZW1, C19orf47, C1orf198, C2, C3orf18, C4orf33, C5orf24, C6orf52, C9orf72, CAB39, CAB39L, CABP1, CACNB3, CACYBP, CAMKK1, CAMTA2, CAPG, CAPN1, CAPN3, CAPZB, CARD8, CARF, CARHSP1, CASKIN2, CASP2, CASP7, CASP8, CASP9, CAST, CBFA2T2, CBFA2T3, CBX1, CBX3, CCAR2, CCDC121, CCDC124, CCDC136, CCDC149, CCDC59, CCDC77, CCHCR1, CCM2, CCNB1IP1, CCND3, CCNH, CCNT1, CCT2, CD2BP2, CD53, CD83, CD86, CDC7, CDIN1, CDIP1, CDK1, CDK16, CDK6, CDKN1A, CDKN2A, CDKN2C, CDV3, CDYL, CEBPG, CELF1, CELF6, CENPL, CENPM, CENPO, CEP44, CEP57L1, CEP63, CEP85L, CEPT1, CERT1, CES3, CFL2, CFLAR, CGGBP1, CGREF1, CHD3, CHD8, CHEK1, CHI3L2, CHL1, CHMP2A, CHN2, CHPF, CHRAC1, CHST4, CHTF8, CITED2, CIZ1, CLASP2, CLCN3, CLCN5, CLDN15, CLHC1, CLK1, CLK3, CLN3, CLPTM1, CMIP, CMPK2, CMSS1, CMTM3, CMTR2, CNDP2, CNOT10, CNOT2, CNTN5, CNTNAP4, COA6, COMMD5, COPS3, COPS7A, COQ10A, COQ6, COQ7, COQ8B, CORO1B, CORO2A, CPD, CPEB3, CREB3L4, CREB5, CREM, CRLS1, CRY2, CSAD, CSNK1E, CSRNP3, CSRP1, CSTF1, CTDNEP1, CTDP1, CTDSP1, CTPS2, CUL2, CUL4A, CUX1, CXCR4, CXCR5, CYB561A3, CYB5D2, CYB5R3, CYBC1, CYFIP2, CYP51A1, CYREN, CYRIB, DAG1, DALRD3, DBI, DBN1, DBNDD1, DCAF11, DCAKD, DCN, DCTN1, DCTN4, DDHD2, DDR1, DDT, DDX39A, DEDD, DEF8, DEMA1, DENND2B, DGKA, DGKZ, DGLUCY, DHFR2, DHPS, DHRS4L2, DIAPH3, DICER1, DIDO1, DIPK2A, DIS3L, DLG1, DLG2, DLG3, DLG4, DLGAP4, DLX4, DMAC2, DMD, DMKN, DMPK, DNAJC19, DNAJC28, DNAJC7, DNMT3A, DOCK8, DOHH, DOK1, DOK3, DPF1, DPM3, DPP8, DPY19L3, DPYSL2, DRC8, DRC9, DSE, DTX2, DUSP10, DUT, DYNLL1, DYRK1A, E2F3, E2F5, E2F8, EBAG9, EBNA1BP2, ECE1, ECHDC1, ECI2, EEF1D, EEIG1, EHBP1, EIF2AK2, EIF2B4, EIF4E, EIF4ENIF1, EIF4G1, EIF4G2, EIF4G3, EIF5, EIF5A, ELAPOR2, ELF1, ELF2, ELF4, ELMO1, ELOC, ELOVL1, ELP5, EML2, ENO1, ENOSF1, ENSA, ENTPD1, EOLA1, EPB41, EPB41L1, EPB41L2, EPB41L5, EPHX1, EPHX3, EPN1, EPS15, EPS8L1, ERAP1, ERCC1, ERMAP, ESR2, ESRRG, ETF1, ETFB, ETS2, ETV3, ETV4, EXO1, EXOC6, EXOC7, EXT2, EZH2, EZR, F8, FAAP20, FABP6, FAIM, FAM110A, FAM111A, FAM131A, FAM135A, FAM13A, FAM177A1, FAM178B, FAM184A, FAM217B, FAM53C, FANCC, FBH1, FBLIM1, FBXO11, FBXO15, FBXO24, FBXO31, FBXO34, FBXO44, FBXO5, FBXO7, FBXO9, FBXW7, FCHO1, FCMR, FDPS, FES, FGD3, FGFR4, FGGY, FGR, FKBP11, FKBP2, FLII, FLT3LG, FNDC3A, FOXJ3, FOXN3, FOXP1, FOXRED1, FPGS, FTSJ1, FUT8, FXYD5, FYN, FYTTD1, FZR1, G3BP2, G6PD, GALC, GALE, GALK2, GALNT14, GAPDH, GART, GBA1, GCFC2, GCNT1, GCNT2, GEN1, GET1, GFI1, GFOD1, GGA1, GGA3, GGPS1, GGT1, GHDC, GJC1, GLRX2, GLT8D1, GLUL, GLYATL1, GMDS, GMNN, GMPR2, GNAI2, GNAS, GNGT2, GOLGA3, GOLGA8A, GOLGA8B, GPANK1, GPBP1, GPER1, GPI, GPN1, GPN3, GPR137, GPT2, GPX4, GRAMD1C, GRAMD2B, GREB1, GRHL3, GRM8, GRSF1, GSDMB, GSDMD, GSE1, GSPT1, GSTCD, GSTO2, GSTZ1, GTF2A1, GTPBP3, GUCY1A1, GUK1, HAS3, HDAC11, HDAC9, HDGF, HDHD5, HDLBP, HELZ2, HEPACAM2, HIF1A, HIKESHI, HIVEP3, HK1, HLA-DPA1, HLCS, HMBOX1, HMCES, HMGB2, HMOX2, HNRNPF, HNRNPK, HNRNPL, HNRNPUL1, HOMER3, HOXA3, HPCAL1, HPS4, HPSE, HSP90AA1, HSPD1, HTATSF1, HVCN1, HYAL1, HYLS1, ICA1L, ICAM2, IDE, IFIT3, IFRD1, IFT27, IFT38, IFT74, IFT80, IGSF11, IGSF8, IKBKG, IL11RA, IL15RA, IL16, IL18BP, IL21R, ILK, IMMP2L, IMPDH1, INAFM1, ING1, INKA2, INPP5F, INTS14, INTS9, IP6K1, IPO8, IQSEC1, IRF5, IRF7, ISYNA1, ITGA7, ITGAV, ITGB1, ITGB2, JDP2, JMJD1C, KANK2, KANSL1, KATNAL1, KCNAB2, KCNH2, KCNIP2, KCNJ11, KCNJ14, KCNN3, KCTD1, KCTD6, KDM2A, KDM2B, KDM3A, KDM4C, KEAP1, KIAA0040, KIAA0586, KIAA0930, KIF22, KLC2, KLC4, KLF10, KLHDC3, KLHL2, KLHL5, KLHL7, KRIT1, LACC1, LARP7, LBR, LCK, LCOR, LDB1, LDHA, LEF1, LEMD2, LETM2, LIG4, LIMA1, LIMK1, LIMK2, LIMS1, LIMS2, LIN54, LIPT1, LITAF, LMF1, LMNB1, LMO2, LNPEP, LPAR5, LPXN, LRRC20, LRRC27, LRRC32, LRRC8A, LRRC8B, LRRC8D, LRRFIP1, LSM5, LSMEM1, LSP1, LST1, LTA, LTBP1, LTBP4, LYAR, LYPD1, LYRM1, LYRM2, LYSMD2, MACROH2A1, MAD2L1BP, MAD2L2, MADD, MAFF, MAFG, MAGED1, MAGED2, MANEAL, MAP2K3, MAP2K5, MAP3K13, MAP3K7, MAP4K4, MAP7D3, MAPK10, MAPK7, MAPK8IP2, MAPRE2, MARK2, MAST4, MAT2B, MATCAP2, MBNL1, MBNL3, MBP, MCFD2, MCM7, MCM9, MCMBP, MCRS1, MCTP1, MCTP2, MCTS1, MDH1, MDK, MED7, MEF2A, MEF2C, MEIS2, MEN1, MEPCE, MEST, METTL21A, MFSD11, MGAT1, MGAT3, MGAT4A, MGAT4B, MGLL, MIA2, MIB2, MICA, MICU1, MID1IP1, MIDEAS, MIEF2, MIER1, MIF4GD, MINDY1, MINPP1, MKLN1, MLF2, MLH1, MLLT10, MLST8, MME, MNMIP1, MOB2, MOB3C, MOCS2, MORF4L2, MOSPD3, MPC2, MPG, MPST, MRO, MRPS12, MRPS33, MRRF, MSI2, MSL2, MSL3, MTCL2, MTFR1, MTFR1L, MTHFD1L, MTIF3, MTRFR, MUC20, MUTYH, MX1, MXI1, MYADM, MYL12B, MYNN, MYO1C, NAA20, NACA, NADK, NADK2, NARF, NAT1, NAV1, NAV2, NAXD, NBEA, NBR1, NCALD, NCF2, NCK2, NCKAP1L, NCOA4, NCOA7, NCOR1, NDRG4, NDUFAF3, NDUFC1, NDUFS1, NDUFS2, NEDD1, NEDD9, NEIL1, NEK3, NEK6, NFATC1, NFATC2, NFATC4, NFE2L2, NFIA, NFKB2, NFKBIB, NFKBIL1, NFRKB, NFYC, NGLY1, NIF3L1, NIPA1, NIPSNAP1, NKIRAS2, NKRF, NLGN4X, NLRC4, NNT, NOL3, NOL4L, NR1D2, NR1H3, NR3C1, NR4A1, NREP, NRF1, NSD1, NSD2, NSMAF, NSUN4, NT5C3A, NT5DC2, NTF3, NUBPL, NUDT1, NUDT16, NUDT6, NUP155, NUP50, NUP93, NXN, NXT2, OAZ3, OCIAD1, ODF2, OPRL1, ORC4, OSBPL9, OSGIN2, OTUD4, OTUD5, OXR1, P2RY12, PABIR2, PABIR3, PACS2, PACSIN1, PACSIN2, PAICS, PAIP1, PAIP2, PALLD, PANK1, PANK2, PARP15, PARP8, PARP9, PARVG, PASK, PBRM1, PC, PCBP4, PCGF5, PCNA, PCTP, PCYT2, PDCD6IP, PDE1B, PDE4A, PDE4B, PDE4D, PDE4DIP, PDE5A, PDE7A, PDE8A, PDIK1L, PDK2, PDLIM2, PDP1, PEF1, PELI3, PES1, PEX11B, PEX2, PEX5, PFKFB3, PFKM, PGAP2, PGM1, PHACTR4, PHF11, PHF21B, PHF8, PI4KA, PICALM, PIGP, PIGV, PIK3CB, PIK3R1, PIK3R3, PIK3R5, PILRB, PIP5KL1, PKM, PKN1, PLCD1, PLCXD1, PLEC, PLEKHA1, PLEKHA5, PLEKHB1, PLEKHG4, PLK4, PLS1, PLTP, PLXNB1, PLXNC1, PNKD, PNPLA4, PNPLA6, PNPLA8, POC5, POGZ, POLR1D, POLR3B, POP1, POU2F1, POU2F3, PPARG, PPFIBP2, PPIP5K1, PPM1A, PPM1M, PPP1R12A, PPP1R12B, PPP1R13L, PPP1R18, PPP2R2A, PPP2R5A, PPP2R5C, PQBP1, PRAME, PRDM1, PRDM10, PRDM2, PRDX1, PREPL, PRKACA, PRKACB, PRKAG2, PRKAR1A, PRKAR1B, PRKCZ, PRKD2, PRKRA, PRNP, PROM1, PRORP, PRPF40B, PRPSAP2, PRR7, PRXL2B, PSIP1, PSMA1, PSMB2, PSMB8, PSMC3IP, PSMC5, PSMF1, PSMG2, PTAFR, PTCH1, PTGES2, PTK2B, PTP4A2, PTPA, PTPN12, PTPN6, PTPN7, PXN, PYM1, QTMAN, RAB11FIP3, RAB23, RAB27A, RAB2B, RAB37, RAB3IP, RAB40C, RAB6A, RABGAP1L, RAD17, RAD23B, RAD9A, RAE1, RALGDS, RALGPS1, RALYL, RAPGEF1, RAPGEF4, RARA, RARG, RASA1, RASAL1, RASGRF1, RASGRP2, RASGRP3, RASSF1, RASSF2, RASSF5, RASSF6, RASSF7, RBBP4, RBBP7, RBFOX2, RBM17, RBM47, RBPJ, RCAN1, RCAN3, RCC2, RCOR3, RDM1, RELT, REPIN1, RERE, REST, RETREG1, RFC4, RFESD, RGS19, RGS3, RHBDF2, RHOBTB2, RHOC, RIMS2, RIOK1, RIPOR1, RIPOR2, RMDN2, RNF138, RNF14, RNF145, RNF146, RNF166, RNF19A, RNF24, RNF32, RNF38, RNF4, RNF41, RNF6, RNH1, RNPS1, RO60, ROBO1, ROBO2, RPL15, RPL9, RPS6KA1, RRAS2, RREB1, RRM2, RRM2B, RTN2, RTN4, RUFY1, RUFY2, RUFY3, RUNX1, RUNX2, RUNX3, RUSC1, RUSC2, S100A13, SAMD13, SAMD4A, SANBR, SATB1, SBNO2, SC5D, SCAND1, SCAPER, SCMH1, SCN2A, SCP2, SCRN1, SDC1, SEC13, SEC22C, SEC23B, SEMA4A, SEMA4B, SEMA7A, SENP8, SERTAD3, SESN1, SET, SETBP1, SETD4, SETMAR, SF1, SFR1, SGK1, SH2B1, SH2D2A, SH2D3C, SH3BGR, SH3BP2, SH3BP5, SH3GL1, SH3KBP1, SHC1, SHMT2, SHROOM1, SIAH1, SIN3A, SIPA1, SIRPA, SIRT1, SIRT2, SKIL, SLA, SLAIN1, SLC11A2, SLC12A6, SLC16A1, SLC16A3, SLC19A1, SLC1A4, SLC1A5, SLC23A2, SLC24A1, SLC25A1, SLC25A22, SLC25A25, SLC25A26, SLC26A6, SLC29A1, SLC2A11, SLC35A2, SLC38A6, SLC39A10, SLC39A14, SLC39A4, SLC39A8, SLC39A9, SLC3A2, SLC41A3, SLC43A1, SLC43A3, SLC44A2, SLC4A2, SLC61A1, SLC67A1, SLC6A9, SLC75A1, SLC7A7, SLC7A8, SMAD2, SMAD3, SMAD6, SMAD7, SMAP2, SMARCA4, SMARCAD1, SMARCAL1, SMARCD3, SMC2, SMC4, SMG6, SMIM12, SMIM19, SMIM5, SMPD4, SMTN, SMYD3, SNAPC2, SNRNP35, SNU13, SNUPN, SNX10, SNX12, SNX5, SOCS5, SORBS2, SORT1, SOX5, SP1, SP100, SP110, SP3, SPAG9, SPATA2, SPECC1, SPECC1L, SPEG, SPG21, SPHK1, SPHK2, SPINT1, SPOCK2, SPRED2, SPTBN1, SPTBN4, SQSTM1, SRA1, SREK1, SRI, SRPK2, SSBP1, SSBP3, SSR4, ST3GAL4, ST3GAL5, ST6GAL1, STAG2, STAT6, STAU2, STK26, STOML1, STOX1, STRA6, SULF2, SULT1A1, SUN1, SUN2, SUPT5H, SUV39H2, SYK, SYNCRIP, SYNE1, SYNE2, SYNJ1, SYPL1, SYTL2, TACC1, TADA2A, TAF6, TAF7L, TAF9, TANK, TARBP2, TASOR, TAX1BP1, TBC1D1, TBC1D14, TBC1D5, TBCCD1, TBCK, TBL1X, TBPL1, TCAF1, TCAF2, TCAIM, TCEA2, TCF12, TCF4, TCHP, TCIRG1, TCP11L1, TDRD3, TEDC1, TEF, TENT4A, TES, TESPA1, TET2, TEX10, TFDP2, TFEB, TFG, TFR2, TGFBR3, TGIF1, THAP3, THAP4, THAP5, THTPA, TIAM2, TIGD6, TIMM8A, TIPARP, TIPE1, TJP2, TK2, TLCD1, TLE5, TLK1, TMBIM6, TMC6, TMCC1, TMCC2, TMEM164, TMEM184B, TMEM217, TMEM237, TMEM250, TMEM8B, TMEM91, TMUB1, TMUB2, TNFAIP8, TNFSF11, TNIP1, TNIP2, TNK2, TNNI2, TNPO1, TNPO2, TNRC6B, TNS2, TOB1, TOM1, TOX2, TP53, TP53BP1, TP53I3, TPD52, TPI1, TPM1, TPM3, TPM4, TPRA1, TRAF1, TRAF3IP2, TRAF5, TRAK1, TRIM23, TRIM3, TRIOBP, TRMT10A, TRMT1L, TRPT1, TSC22D1, TSC22D3, TSEN34, TSGA10, TSLP, TSPAN4, TTC3, TTC39C, TUBB3, TUBGCP2, TXNL4B, TXNRD1, UBA5, UBAC2, UBAP2L, UBE2A, UBE2C, UBE2D3, UBE2E1, UBE2E3, UBE2I, UBE2L3, UBE2L6, UBE2Q2, UBE3A, UBTF, UBXN11, UCHL5, UCKL1, UGP2, UHMK1, UHRF1, UIMC1, UNC45A, UNG, UNKL, UPF2, UPP1, URI1, USP1, USP2, USP39, USP6NL, VARS2, VAV3, VDAC1, VDAC2, VGLL4, VNN2, WAC, WARS1, WDR13, WDR45, WDR5, WDR81, WDR83, WDR89, WDSUB1, WEE1, WHR1, WHRN, WIPF1, WRAP53, WTAP, WWP2, XIAP, YIF1B, YTHDF2, YWHAZ, YY1AP1, ZBTB14, ZBTB18, ZBTB4, ZC3H14, ZC4H2, ZDHHC9, ZEB1, ZFAND6, ZFAT, ZFHX3, ZFP36L1, ZFTRAF1, ZFYVE1, ZFYVE28, ZGPAT, ZKSCAN5, ZMIZ2, ZMYM2, ZMYM3, ZNF200, ZNF219, ZNF226, ZNF276, ZNF331, ZNF345, ZNF384, ZNF385A, ZNF398, ZNF408, ZNF48, ZNF513, ZNF529, ZNF565, ZNF566, ZNF576, ZNF580, ZNF596, ZNF607, ZNF611, ZNF623, ZNF644, ZNF652, ZNF655, ZNF668, ZNF682, ZNF692, ZNF790, ZNF821, ZNF829, ZNF83, ZNF84
Column: pone.0124638.s017.xlsx-3vs4-OK-gene

Genes (117): ABL2, ACP5, ACVR1B, ADD3, AGL, AHCYL1, ALDH3B1, ANKRD28, ANO6, ANP32E, ATN1, BTBD3, C3orf18, C5orf24, CARD8, CD53, CELF6, CFL2, CITED2, CNOT10, CNOT2, CSNK1E, CSRP1, CTDP1, DLG2, DPP8, ECE1, EIF4G1, ELMO1, ENSA, EPB41L2, ESRRG, EXO1, FBXO11, FBXO5, FLII, FOXJ3, GGA3, GLUL, HAS3, INKA2, IPO8, ITGB1, KCNH2, KCNIP2, KLHDC3, LBR, MAP3K7, MCFD2, MCM7, MEST, MGAT3, MYNN, NCOA4, NCOA7, NCOR1, NDUFAF3, NDUFS1, NFATC2, NFKBIB, NIPA1, NKIRAS2, NSUN4, ODF2, PAICS, PANK2, PBRM1, PCGF5, PGAP2, PIK3R5, PKM, PNPLA8, POGZ, PPARG, PPP2R2A, PPP2R5A, PRNP, PROM1, PSIP1, PTK2B, PTP4A2, RAB27A, RAD23B, RAPGEF1, RCAN3, RGS3, RNF138, RNF146, RNF38, RUFY1, SET, SH3BP5, SH3KBP1, SLC19A1, SLC41A3, SLC43A3, SLC44A2, SMAP2, SMARCD3, SP1, SYNCRIP, TAF7L, TBC1D1, TCF12, TCF4, TP53, UBE2E1, UHMK1, URI1, WARS1, WWP2, ZBTB14, ZEB1, ZMIZ2, ZMYM2, ZNF219, ZNF331
Column: pone.0124638.s017.xlsx-3vs4-sign-gene

Genes (647): ABLIM1, ABLIM2, ACBD4, ACOT7, ACP5, ACTR10, ADA2, ADGRG1, ADM, AFF1, AFMID, AICDA, AK4, AKIP1, ALDH2, ALDOA, ALDOC, ALG14, ALKBH2, AMIGO1, AMPD3, AP3M2, AP4S1, ARHGAP23, ARHGEF11, ARL15, ARL6IP4, ARPP21, ARTN, ASAP3, ASB13, ASB2, ATP10A, ATP6V1C2, ATP8B2, ATRAID, AURKAIP1, AVIL, B3GNT6, BAIAP3, BANK1, BANP, BAX, BBC3, BCKDHB, BCL2, BCL2L11, BCL7A, BCL7B, BEST1, BHLHE41, BIRC7, BLCAP, BMF, BRF1, C19orf12, C1RL, C3orf18, CA11, CA9, CACNA1B, CAPN13, CAPN3, CARD8, CARS1, CASKIN2, CBFA2T3, CBX4, CCDC120, CCDC80, CCDC85A, CCL22, CCL3, CCL3L1, CCM2, CCND3, CCR7, CD109, CD24, CD68, CD79B, CDH17, CEACAM1, CEBPB, CEBPG, CELF6, CEMIP2, CERKL, CFAP251, CHAC1, CHCHD7, CHMP4C, CHN2, CHST11, CHTOP, CIITA, CIMIP2A, CIRBP, CITED2, CLCNKA, CLDN15, CLEC2D, CLGN, CLHC1, CMPK2, CNOT2, COL5A1, CPSF4, CR2, CREB3L4, CRTAC1, CSDC2, CSF2RB, CTDSP1, CUEDC1, CUTA, CXCL16, CYB5D2, CYBA, CYBC1, CYLD, CYP4V2, CYP51A1, CYREN, CYS1, CYTH2, CYTIP, DAG1, DCAF11, DCTD, DCXR, DDIT4, DEPTOR, DERL3, DET1, DIPK1B, DKK2, DMAC2L, DMD, DMKN, DMPK, DNAJB1, DNAL4, DNASE2, DNMT3L, DOC2A, DPP7, DUSP10, DYNLL1, EEF1AKMT3, EEPD1, EFCAB3, EGFR, EHD3, EIF1AD, EIF5A, EIF5AL1, EMP1, ENDOV, ENO2, ENTPD6, ERC2, ERO1A, ERP29, ESRP1, ESYT2, EVA1A, EXOC7, FAM151B, FAM162A, FAM167A, FAM3A, FBXO43, FBXO44, FCGBP, FCGR2B, FCRLA, FCRLB, FDFT1, FDPS, FES, FGR, FLNA, FMN2, FNIP1, FNIP2, FOSL2, FOXN3, FOXRED2, GABRB3, GADD45B, GBE1, GCNT1, GDF15, GEM, GGT1, GIPC1, GJC3, GLMP, GMPR2, GNB3, GNG13, GOLGA8A, GOLT1A, GPC5, GPI, GPNMB, GPR137, GPR146, GPR153, GPT2, GRAMD2A, GRID1, GSTO2, H2AJ, H3C10, HAGH, HAVCR2, HCAR2, HCAR3, HCK, HEPACAM2, HES1, HILPDA, HIVEP3, HLA-DOB, HMCN1, HMGCR, HMGCS1, HMGN3, HOXA1, HOXB9, HOXC13, HPCAL1, HSD11B1L, HSPA1A, HSPA1B, HSPA6, HSPB1, HYAL2, HYOU1, IFFO1, IFI16, IFI30, IFI44L, IFI6, IGFBP2, IGFBP6, IGSF11, IGSF8, IL10, IL17C, IL18R1, IL2RB, IL4R, ING4, INHBE, INPP5K, INSIG1, INTS14, IQCN, IQSEC1, IRF2BP2, IRF4, IRF7, ISG15, ISG20, ISOC2, ITGA3, ITGAE, ITGAL, ITGAX, ITGB1, ITPK1, ITPR3, JDP2, KCNAB2, KCNH2, KCNJ11, KCNJ14, KCNN1, KCP, KDM3A, KIAA0040, KIAA0319, KIAA1217, KLC2, KLF10, KLF15, KLF6, KLHL29, KLK1, KLK2, KLK4, LAMC3, LDHA, LILRB1, LRATD2, LRP2, LRP5, LRRC2, LRRC25, LRRC32, LRRC4, LRRC8D, LSM1, LSP1, LSS, LTBP1, LY9, LYPD1, MAGED2, MAP7, MAPK10, MAPK8IP2, MAPKAP1, MAT1A, MBNL3, MDGA2, MEF2A, MELK, METTL23, MFAP4, MFSD12, MIA2, MIB2, MID1IP1, MIDEAS, MKI67, MMP7, MNMIP1, MON1A, MORF4L2, MOSPD3, MRPL55, MRPS12, MS4A1, MS4A14, MSMO1, MTMR14, MTNAP1, MX1, MXI1, MYB, MYBL1, MYCL, MYO1B, MYO1G, N4BP2L1, N4BP3, NAALADL1, NAXD, NCAM1, NCDN, NCKIPSD, NDRG1, NEB, NEBL, NECTIN1, NEK11, NFASC, NFIA, NFKBIB, NFYC, NIBAN1, NINJ1, NKAIN4, NKAPD1, NKPD1, NLK, NLRC5, NLRP1, NOTUM, NR1D2, NR2E3, NR4A3, NRN1, NSG1, NUSAP1, OAS2, OASL, OGDHL, OR51E1, ORC1, OSCAR, OXLD1, P2RY8, P4HA1, PAM, PARP15, PARP3, PATZ1, PAX8, PCBP4, PCK2, PDE4D, PDK1, PDK2, PDP1, PECAM1, PER3, PEX11B, PEX5, PFDN5, PFKFB3, PFKFB4, PFKP, PFN2, PGAM4, PGAP2, PGBD2, PGBDF, PGK1, PHACTR1, PHETA1, PIK3C2B, PILRA, PKM, PLEKHG4, PLPP7, PMAIP1, POFUT4, POU2AF2, POU6F1, PPARA, PPARG, PPFIA4, PPIE, PPP1R15A, PRDM1, PRDM11, PRKCD, PRKD2, PRMT2, PROM1, PRSS8, PRUNE2, PRX, PRXL2B, PSAT1, PSEN2, PSMA8, PTPN13, PXDNL, PYCR1, PYGO1, QRICH2, QTMAN, RAB17, RAB37, RAB40C, RABEPK, RABL2B, RAD17, RASGRP2, RASGRP3, RASGRP4, RASL10B, RBM24, RBPJ, RCAN3, RGS1, RGS16, RGS2, RGS3, RHBDL1, RIMS2, RIMS3, RIPOR2, RLF, RNF146, RNF187, RNF24, RNF41, RPL13A, RPL34, RPS19BP1, RPS21, RPS27, RPS29, RPSA2, RRAGD, RRBP1, RRM2B, RSAD2, RSRC2, RUBCNL, S100A13, S100A4, S100Z, SATB2, SAXO2, SAXO6, SBSN, SCNN1G, SDCBP, SDR16C5, SEC14L5, SEMA4A, SERF1A, SERPINB8, SESN2, SETDB2, SEZ6L2, SH3YL1, SHFL, SIRPA, SIRPB1, SLA2, SLAMF6, SLAMF7, SLC10A3, SLC10A5, SLC12A6, SLC16A3, SLC18A2, SLC1A2, SLC1A5, SLC25A25, SLC29A3, SLC2A1, SLC38A5, SLC39A8, SLC43A1, SLC43A3, SLC66A2, SLC6A9, SLC9A1, SMARCA4, SMARCAD1, SMIM26, SMUG1, SNAI3, SNX18, SNX9, SOAT2, SORBS2, SORT1, SOX5, SPATA6, SPIRE2, SPNS3, SPOCD1, SPRED2, SRRT, SSPN, STAT4, STC2, STOML1, SULT1A1, SUSD3, SYNC, SYNGR1, SYTL1, SYTL2, TARBP2, TBC1D10C, TBC1D16, TBC1D8, TBL1X, TCAF2, TCF4, TCL1A, TCTN1, TEC, TEX19, TEX22, TFDP2, THRA, THSD4, THSD7A, TK2, TLR10, TMC5, TMEM129, TMEM156, TMEM205, TMEM219, TMEM74, TMTC1, TNFAIP3, TNFRSF13B, TNK2, TNNI1, TNPO2, TNS1, TP53I3, TP63, TPD52L2, TPM1, TRAPPC6B, TREML2, TRIB3, TRIM55, TRO, TSC22D1, TSEN15, TSPAN11, TSPAN17, TUBA1A, TYMS, UAP1L1, UBA52, ULBP1, UQCRHL, USP18, USP19, USP20, USP44, VAV3, VEGFA, WARS1, WASF3, WDR45, WHR1, WHRN, WNK3, WNT10A, WNT7B, WSB1, WWC3, YIPF1, YPEL3, YPEL4, YPEL5, ZBTB1, ZBTB43, ZBTB46, ZDHHC4, ZEB1, ZFAND1, ZFTA, ZFTRAF1, ZFYVE27, ZFYVE28, ZNF160, ZNF268, ZNF292, ZNF423, ZNF513, ZNF580, ZNF594, ZNF596, ZNF605, ZNF655, ZNF74, ZNF771
Column: pone.0124638.s013.xlsx-1vs2-Sign-gene
Caption: 14,345 genes, of which 221 genes were upregulated (1.5%) and 506 downregulated (3.5%) significantly (**S8 File**)  Gene-PCEP4.This file contains the changes in total mRNA levels in the PCEP4 dataset, first and second biological replicates respectively. Plus the tracking output generated by Cuffdiff.(XLSX)  Click here for additional data file

Genes (588): ABCA3, ABHD14B, ABTB1, ACBD4, ACOT7, ACSF3, ADA2, ADGRE2, AFF1, AFF2, AGBL5, AICDA, AK4, ALDH2, ALDOC, ALG14, AMPD3, ANAPC11, ANAPC16, ANK1, APBB2, APBB3, APH1A, API5, ARHGAP11B, ARHGAP33, ARID5B, ARL15, ARMH1, ARPP21, ASAP3, ASB2, ASNS, ATF4, ATG13, ATRAID, B3GNT6, B4GALT3, BACH2, BAIAP3, BANP, BAX, BAZ1A, BBC3, BBS1, BCAS4, BCAT2, BCL2L11, BCL7A, BDKRB2, BEST1, BHLHE41, BMF, BRF1, BRI3, C1QTNF6, C1RL, C1orf216, C3orf18, CA9, CACNA1B, CACNA1D, CADPS, CALCOCO1, CAMK2B, CARS1, CBX4, CCDC120, CCDC80, CCDC85A, CCL22, CCL3, CCM2, CCNB1IP1, CD1C, CD24, CD79B, CD83, CDC6, CDH15, CDH17, CEACAM1, CEBPB, CEBPG, CEP152, CFAP251, CHAC1, CHD3, CHMP4C, CHST4, CHTOP, CIITA, CIRBP, CITED2, CLDN15, CLEC2D, CLEC7A, CLGN, CLK1, CLSPN, CNOT12, CNOT2, COL11A2, COL14A1, COL4A2, CORO1B, CREB3L4, CSDC2, CSF2RB, CTDSP1, CTH, CTSB, CUTA, CUX1, CX3CL1, CXCL16, CXCR4, CYB5D2, CYBA, CYBC1, CYLD, CYP19A1, CYP51A1, CYS1, DCAF11, DCXR, DDIT3, DDX11, DEGS2, DELE1, DEPTOR, DERL3, DET1, DGKH, DIAPH3, DKK2, DLGAP5, DMAC2L, DMD, DMKN, DMPK, DNAL4, DNASE2, DNM1L, DOK4, DPP7, DTL, DYNLL1, E2F8, EEF1A2, EFCAB3, EFHC1, EGFR, EGLN3, EGR4, EIF1, ENDOV, ENTPD6, ERN1, ERP29, ESRP1, EXD3, EXO1, EXOC7, FAM111B, FAM167A, FAM3A, FASN, FBXO2, FBXO32, FBXO44, FCER2, FCGBP, FCMR, FCRLA, FCRLB, FDFT1, FDPS, FES, FHIT, FKBP9, FLNA, FMN2, FOXP1, FTCD, GABBR1, GABRB3, GALNS, GAS7, GCNT1, GEM, GGT1, GIGYF2, GIPC1, GJC3, GLMP, GMPR2, GNAS, GNB3, GNG13, GPC5, GPI, GPR137, GPR35, GPR82, GPT2, GSTM4, GSTO2, GTF2IRD1, HAGH, HCFC1R1, HCK, HDAC11, HDAC5, HELLS, HEPACAM2, HERPUD1, HES1, HILPDA, HIVEP3, HLA-DOB, HMCN1, HMGCR, HMGCS1, HMMR, HNRNPA2B1, HNRNPD, HNRNPDL, HOXB9, HOXC13, HSD11B1L, HSPA8, HSPH1, HVCN1, IFI16, IGSF8, IL10, IL17C, IL18R1, IL4R, ING4, INHBC, INHBE, INPP5K, INSIG1, IQCN, IRF7, ISG20, ITGAE, ITGAL, ITPR3, JDP2, JMJD1C, JPH2, KCNH2, KCNJ11, KIAA1217, KLF15, KLHDC9, LAMC3, LANCL3, LARP4, LDHA, LETMD1, LITAF, LMF1, LMNB1, LMO2, LPAR4, LRATD2, LRP2, LRP8, LRRC2, LRRC32, LRRC8D, LSP1, LSS, LTBP3, LYPD6B, LYRM9, MACC1, MAGED2, MAP3K10, MAT1A, MBNL3, MCM10, MCM4, MDGA2, MEIG1, MELK, METRNL, METTL23, MFAP4, MIA2, MIB2, MID1IP1, MKI67, MON1A, MORF4L2, MOSPD3, MS4A14, MTMR14, MYB, MYBL1, MYCL, MYL6, MYO1B, N4BP2L1, NAALADL1, NATD1, NCAM1, NCDN, NDC1, NDRG1, NEBL, NEGR1, NEK11, NFASC, NFAT5, NFATC4, NFE2L1, NFKBIL1, NFYC, NIBAN1, NINJ1, NKX3-2, NLK, NLRP1, NLRP4, NLRP6, NOTUM, NR1D2, NUSAP1, OASL, ORC1, OS9, OSCAR, OTUD1, P2RY8, P4HA1, PALMD, PARP15, PARP3, PARP6, PAXBP1, PC, PCBP4, PCED1A, PCK2, PCOLCE2, PDE4D, PDK2, PEX11B, PEX5, PFDN5, PFKFB4, PGAP2, PHACTR1, PHF1, PHGDH, PHLDA1, PIGZ, PILRA, PIM2, PLAAT4, PLEKHG4, PLPP7, PNPLA6, POLL, POU2AF2, POU2F1, POU6F1, PPARA, PPARD, PPARG, PPARGC1B, PPFIA4, PPP1R12B, PRDM1, PRMT2, PRNP, PROM1, PRSS8, PRUNE2, PRXL2B, PSAP, PSAT1, PSEN2, PSMA8, PTCRA, PYCR1, RAB26, RAB37, RAB40C, RABL2B, RASGRP2, RASGRP3, RASL10B, RASSF4, RBCK1, RELB, REPS2, RGS16, RGS3, RHBDL1, RHCE, RIMS2, RIMS3, RIPOR2, RNF146, RNF185, RNF187, RNF41, RPL13A, RPL15, RPL31, RPL34, RPS21, RPS27, RPS28, RPS29, RPSA2, RRBP1, RRM2, RRM2B, RSRC2, RUBCNL, RUFY4, S100A13, S100A4, S100Z, SARDH, SATB2, SBSN, SCD, SCNN1A, SDR16C5, SERBP1, SERPINB8, SERPINH1, SESN2, SEZ6L2, SGO1, SH3TC1, SHMT2, SIGLEC10, SLA2, SLAMF6, SLC10A3, SLC16A3, SLC1A2, SLC1A5, SLC25A6, SLC29A3, SLC39A8, SLC3A2, SLC41A3, SLC43A1, SLC43A3, SLC66A2, SLC6A6, SLC6A9, SLC7A5, SMARCA4, SMC2, SMIM26, SMIM29, SMPD1, SMUG1, SNAI3, SNTB1, SOCS1, SORBS2, SORD, SOX8, SP110, SPARCL1, SPATA13, SPATA20, SPATS2L, SPIRE2, SPNS1, SPNS3, SPOCD1, SRC, SRRT, SSR4, STAT4, STC2, STK32C, STOML1, STS, SUSD3, SYNCRIP, SYNE2, SYNGR1, SYTL1, TARBP2, TBC1D16, TBC1D8, TBL1X, TCAF2, TCL1A, TCOF1, TCTN1, TEC, TES, TFDP2, THSD4, THSD7B, TK2, TMC4, TMEM129, TMEM134, TMEM205, TMEM219, TMEM222, TMEM25, TMEM268, TMEM37, TMEM8B, TMEM91, TMTC1, TMUB2, TNF, TNFAIP3, TNFRSF13B, TNFRSF17, TNNT1, TNS1, TOR2A, TP53INP1, TPD52L2, TPM1, TPRG1L, TRAPPC5, TRAPPC6A, TRIB3, TRIM55, TRO, TSEN15, TSPAN17, TSTD1, TTLL1, TUBA1A, TUBA1C, UBA52, UCHL5, ULBP1, UQCRHL, USF2, VPS13A, WARS1, WASF3, WDR25, WDR4, WDR45, WHR1, WIPI1, WIPI2, WNK2, WNK3, WNT10A, WNT7B, WWC3, XRCC2, YIPF1, YIPF2, YPEL3, YPEL5, ZBTB20, ZDHHC4, ZFAND1, ZFTRAF1, ZFYVE27, ZFYVE28, ZFYVE9, ZNF160, ZNF268, ZNF423, ZNF513, ZNF580, ZNF581, ZNF605, ZNF655, ZNF74, ZPLD1, ZSWIM8
Column: pone.0124638.s013.xlsx-3vs4-sign-gene

Paper: PMC4487896 (part 3 of 8)
